Paper: PMC6434913
Source: Rummagene, which extracts columns of genes from supplementary tables. Genes are given as human symbols even where the study used another organism, and not in the table's order.

Column: cmar-11-2349.nxml--mRNA
Caption: mRNA involved in the ceRNA network of Linc01194RAB6CAGTR2PPP1R8P1LINC00484MAP3K7AL357140.2C5orf30EIF5A2AC112496.1AL606760.1AL355355.1PAF1TVP23BLHX6POLKTSC22D2ASB9MYNNNPM1P10AC073188.4RGL1YTHDC2BIRC6E2F5STEAP4CDKN2AIPRBM22P2LINC01798LAMP5URI1METTL7AFLT1LAMA3ZNF367TEX30PKIASLAIN1FBXL5ZNF292AL731537.1AL645728.1PLCXD3AIDAC6orf120RBBP6TMX3WASF3ASAP2OXR1FNBP1LDYRK2BTBD7P1FGD5FBXO11LNX1GPR180RNF128BACH1ERI1MDFICTBC1D15FNIP2RAP2CSLC16A6CAV2SMCHD1KLHL2REV1OSER1-AS1IL6R-AS1AC002310.2AL807752.1RNF2SASS6COQ10BPDE5ATRIM2RAB21MPC1ZFYVE16ACSL4B4GALT6CCP110VN1R28PGLSSLC4A7CBFB
Genes (69): BACH1 MYNN FGD5 CBFB GPR180 AGTR2 C6orf120 RNF128 RAB6C RAP2C FNBP1L MACIR RAB21 ZNF292 KLHL2 SLC16A6 CCP110 POLK SMCHD1 LHX6 YTHDC2 TMT1A OXR1 SLAIN1 LAMA3 TEX30 GLS PKIA WASF3 EIF5A2 RGL1 PLCXD3 MAP3K7 ASAP2 ERI1 TRIM2 PDE5A MDFIC FNIP2 E2F5 TMX3 ASB9 ZNF367 FBXO11 COQ10B BIRC6 ACSL4 FLT1 PAF1 MPC1 SASS6 B4GALT6 STEAP4 CAV2 DYRK2 TVP23B AIDA RNF2 RBBP6 TBC1D15 REV1 SLC4A7 FBXL5 LAMP5 LNX1 URI1 CDKN2AIP TSC22D2 ZFYVE16
